Gene lists read by software from the paper's tables and supplementary files (Rummagene). Names were converted to human gene symbols, whatever the organism studied; row order is not kept.

Genes (9): EGFR MME MUC1 PAX2 PAX8 PMEL PTEN STAT6 TP53
Column: CRIPA2018-6407360.nxml--Unnamed_0
Caption: was found in 5/10 high power field (Figure 4). Immunohistochemical results are shown in **Table 1**  Immunohistochemical resultsCytokeratin (AE1/AE3)CD10MUC1VimentinPAX8PAX2CAM5.2EMACEAS-100HMB45P53EGFRPTENSTAT6

Paper: PMC6220404
